Gene lists read by software from the paper's tables and supplementary files (Rummagene). Names were converted to human gene symbols, whatever the organism studied; row order is not kept.

Genes (604): ABCA7, ABCC10, ACAP1, ACCS, ADAM8, ADAMTS10, ADAT2, ADCK5, ADCY10, AGAP4, AGAP5, AGAP6, AGBL2, AGER, AIM2, AKAP17A, AKAP8, ALPK1, AMH, AMY2B, ANAPC4, ANAPC5, ANKDD1A, ANKLE1, ANKRD10, ANKRD13D, ANKRD23, ANKRD36, ANKRD36B, ANKRD49, ANKZF1, ANXA2R, AP1G2, AP4B1, APBB3, APOBEC3D, APOBEC3F, APOBEC3G, APOBEC3H, ARGLU1, ARHGAP33, ARHGAP4, ARHGAP9, ARHGEF1, ARHGEF33, ARHGEF39, ARMC12, ARMH1, ARRDC5, ASIC3, ATAD2B, ATAD3B, ATAD5, ATG16L2, ATP2A1, ATXN2L, ATXN7L2, AVIL, BORA, BRD9, BRICD5, BTD, C11orf21, C1QTNF6, C1orf159, C1orf52, C21orf58, C2orf68, C3orf62, C5orf58, CABP7, CACNB1, CAPRIN2, CARMIL2, CATSPERQ, CC2D2B, CCDC116, CCDC14, CCDC142, CCDC154, CCDC17, CCDC18, CCDC39, CCDC40, CCDC57, CCDC62, CCDC7, CCDC88B, CCNF, CCNL1, CCNL2, CD72, CDC25B, CDK3, CDK5RAP3, CDKN2A, CEACAM19, CELF6, CELSR3, CENATAC, CENPE, CENPK, CENPT, CEP164, CEP290, CEP295, CEP83, CEP95, CFAP119, CFAP44, CHEK2, CHFR, CHTF18, CHTOP, CLASRP, CLDN18, CLEC12B, CLEC2D, CLK1, CLK2, CLK4, CNGA4, CNIH2, CNTD1, COLQ, COPS7B, CORO6, CPNE7, CREBZF, CRYGS, CSAD, CTLA4, CTRL, CXCL13, CXorf65, CYP2D6, CYP2D7, CYP2E1, CYP2R1, DCAF4L1, DCLRE1C, DCST2, DDB1, DDX11, DDX55, DEF6, DENND4B, DFFB, DGKA, DHX34, DMTF1, DNA2, DNAH1, DNAH14, DNAH17, DNASE1L2, DNHD1, DONSON, DPH7, DPP9, DYNLL2, DYNLT2, E2F2, EED, EFCAB10, EFCAB3, ELAPOR1, ELMOD3, EME1, EME2, ENGASE, ERCC3, ERLIN2, ERMN, ERMP1, ESPL1, EVL, EWSR1, EZH2, FADS3, FAM111A, FAM156A, FAM186A, FAM193B, FAM209A, FAM76B, FANCA, FANCL, FBF1, FBXL6, FBXO43, FCHSD1, FLT3LG, FNBP4, FSAF1, FSD1, GAB3, GABBR1, GABRE, GCNA, GDPD3, GEN1, GFI1, GNB3, GNRH1, GOLGA3, GOLGA6L10, GOLGA6L9, GOLGA8A, GOLGA8B, GORAB, GPC2, GPCPD1, GPD1L, GPR83, GRIPAP1, GRK2, GSDMB, GTPBP2, H2AB1, HADH, HAPLN3, HAUS5, HEATR9, HJURP, HNRNPA2B1, HNRNPH1, HPX, HSD17B3, HSH2D, HSPA6, HSPBAP1, IDO2, IDUA, IFFO1, IFI44, IFT25, IGFLR1, IL15RA, IL18RAP, IL23A, INTS3, INTS6L, IRF3, IRF6, IRF7, ISG20, ITIH4, IZUMO4, JAK3, JMJD7-PLA2G4B, KAT2A, KCNAB3, KCNIP2, KCNMB3, KCTD13, KHDC4, KIF18B, KLHL17, KLRC3, KLRK1, KMT5A, KMT5C, KNTC1, L3MBTL1, LAG3, LAT, LCAT, LENG8, LIG1, LIMD2, LMBR1L, LRBA, LRRC37A, LRRC37A2, LSMEM1, LTB4R, LTB4R2, LTO1, LUC7L, LUC7L3, LY6G5B, MAMDC4, MAP3K12, MAP3K8, MAP4K1, MAPK8IP3, MATCAP1, MBD6, MC1R, MCTS1, MDM4, MEI1, MICAL1, MICALL2, MINAR1, MITD1, MKNK1, MOV10, MPP3, MS4A14, MSANTD2, MSH4, MSH5, MSL1, MSL3, MSTO1, MTCP1, MUS81, MXD3, MYBL1, MYBPC3, MYH3, MYO9B, MZF1, NAA40, NAPB, NASP, NFKBID, NFKBIZ, NHLH1, NKTR, NLRC5, NLRP1, NME8, NOL12, NOP2, NPFF, NPHP3, NPIPB3, NR2C1, NRBP2, NSUN6, NTN5, NUF2, NUMBL, NUP85, NXF1, ODF2L, OFD1, OGDH, OGFOD2, OGT, OR52N4, ORMDL1, PABIR3, PABPC1L, PAN2, PAQR6, PARP15, PARP6, PARVG, PATL2, PAXBP1, PBX4, PCCA, PCNX2, PEX19, PGS1, PHF21A, PIAS3, PIDD1, PIF1, PIGL, PILRB, PINK1, PLA2G6, PLAC8L1, PLCB2, PLCXD1, PLEKHG4, PLGLB2, PLXNB3, PNISR, POFUT2, POLE, POLQ, POU5F1, PPFIA4, PRDM8, PRELID3A, PRH2, PRICKLE4, PRKCG, PRPF3, PRPF39, PRRT2, PRSS53, PSRC1, PSTPIP1, PTGDR, PTPN7, PVRIG, PXT1, RABL2A, RAD52, RAD54L, RAD9A, RASAL3, RASSF1, RBFOX3, RBM33, RBM39, RBM44, RBM6, RDH16, REM2, RFC4, RHEBL1, RNF166, RNF207, RNPC3, ROBO3, RPA4, RRM2, RSRP1, RTEL1, RUFY4, RUMY1, RUMY2, RUMY4, S100PBP, SAMD3, SANBR, SBNO2, SCLT1, SCML4, SCNN1D, SEC31B, SEC61A2, SEPTIN4, SERINC4, SETD4, SFI1, SFSWAP, SH2D2A, SHFL, SIRAL2, SLC17A9, SLC25A37, SLC25A4, SLC25A45, SLC25A53, SLC26A6, SLC4A5, SLC4A8, SLC5A5, SLC7A6, SLC9A5, SLFN14, SLFNL1, SMTNL1, SNRNP70, SP140L, SPACA6, SPACDR, SPATC1, SPDYA, SPDYE5, SPTBN5, SREK1, SRRM5, SRSF11, SRSF2, SRSF7, STAT2, STAT4, STK36, STRADA, STRC, STX16, STX1B, STX2, SULT1A3, SUPT7L, SYNGAP1, SYPL1, SYTL1, TACC3, TAF1C, TARBP1, TAS2R14, TAS2R20, TBC1D10C, TBC1D3, TBC1D3B, TBC1D3H, TBX19, TCERG1, TCIRG1, TENT4A, TEPSIN, TET3, TFAP2E, THBS3, THOC1, THUMPD2, TIA1, TICRR, TIGD1, TLDC2, TMC8, TMEM184C, TMEM234, TMEM245, TMEM79, TMEM86B, TNFAIP2, TNFRSF18, TNFRSF25, TNFSF14, TNK2, TOGARAM2, TOP3B, TRA2A, TRABD, TRAF1, TRAF3IP3, TRAF5, TRAPPC14, TRIM46, TRIM66, TRMT13, TRMT2A, TROAP, TRPV1, TSNAXIP1, TSPAN32, TSPYL1, TSPYL2, TSSK3, TTC13, TTC14, TTC16, TTC21A, TTC24, TTLL3, TTN, TUBGCP6, TVP23A, TYK2, U2AF1L4, U2SURP, UBA7, UBQLNL, UBXN11, UCN, UCP3, UNC13D, UPF3B, USF1, USP15, USP35, UTP6, VAMP1, VCPKMT, VMP1, WDR27, WDR62, WDR90, WDR97, WNT10B, WNT16, WRAP73, WSB1, XAF1, XKRX, XRCC3, YJEFN3, YJU2B, ZAP70, ZBP1, ZBTB32, ZBTB48, ZC3H11A, ZCCHC18, ZFC3H1, ZGLP1, ZGRF1, ZMAT1, ZNF117, ZNF169, ZNF18, ZNF182, ZNF202, ZNF23, ZNF251, ZNF26, ZNF276, ZNF335, ZNF337, ZNF354B, ZNF513, ZNF600, ZNF682, ZNF692, ZNF7, ZNF700, ZNF789, ZNF80, ZNF814, ZNF83, ZNF841, ZRANB2
Column: 41419_2021_3489_MOESM7_ESM.xlsx-coexpression_mRNAs-TANRIC-Unnamed_2
Caption: The original data from databases

Genes (1466): AANAT, AARSD1, ABHD17C, ABHD5, ACADM, ACADSB, ACAP1, ACAT1, ACBD5, ACO1, ACOT11, ACOT12, ACOX1, ACP3, ACRV1, ACSL3, ACSL4, ACTR8, ADA, ADAM11, ADAM8, ADAMTS10, ADAMTS14, ADAP2, ADCY10, ADGRE1, ADGRF1, ADGRV1, ADH1C, ADH5, ADK, ADM, ADPGK, AFG1L, AGAP2, AGAP4, AGAP6, AGBL2, AGER, AGL, AHCYL1, AHNAK2, AIF1L, AIM2, AJM1, AK3, AKAP3, AKAP8, AKNA, ALAD, ALAS1, ALDH5A1, ALDH6A1, ALDH9A1, ALKBH6, ALOX15B, AMFR, AMH, ANAPC13, ANGPTL4, ANKDD1A, ANKHD1, ANKLE1, ANKRD10, ANKRD13D, ANKRD23, ANKRD36, ANKZF1, ANXA11, ANXA2R, ANXA9, AP1G2, AP2B1, AP3S2, AP5M1, APBB3, APEH, API5, APOBEC3D, APOBEC3F, APOBEC3G, APOBEC3H, APOC1, APOOL, APP, APPL1, AQP2, AQP5, AQP6, AREL1, ARHGAP11B, ARHGAP15, ARHGAP22, ARHGAP24, ARHGAP25, ARHGAP30, ARHGAP33, ARHGAP45, ARHGAP9, ARHGEF1, ARHGEF3, ARHGEF39, ARL4D, ARMC12, ARMH4, ARRB2, ARRDC2, ARRDC5, ARSD, ASF1B, ASIC3, ASPM, ASPNAT, ATAD3B, ATAD5, ATE1, ATF6, ATG12, ATG16L2, ATP12A, ATP1A1, ATP2A1, ATP4B, ATP5F1A, ATP5F1B, ATP5PB, ATP6V0A4, ATP6V0D2, ATP6V1A, ATP6V1B1, ATP6V1G3, ATP6V1H, ATP8B3, ATPAF1, ATRN, ATXN10, ATXN7L3B, AURKB, AVPR2, BAG1, BATF, BATF3, BAX, BAZ1A, BBC3, BCKDHB, BCL9, BCR, BGLAP, BID, BIN2, BIRC3, BIRC5, BLM, BMP1, BMP7, BPHL, BRCA2, BRD9, BRINP3, BRIP1, BSND, BSPRY, BTBD16, BTBD19, BTBD9, BTD, BTK, BTN3A1, BTN3A2, BTRC, BUB1, C11orf21, C16orf89, C1QB, C1QTNF6, C1orf162, C1orf226, C20orf203, C20orf204, C21orf58, C2orf15, C2orf92, C3, C5orf46, C5orf58, C6orf89, CA10, CA8, CA9, CAB39, CAB39L, CACNA2D2, CADPS2, CALB1, CALCA, CALHM6, CAND2, CAPN11, CAPN12, CAPN15, CARD16, CARMIL1, CARMIL2, CASP1, CASP4, CASP5, CASR, CASZ1, CAT, CATSPER1, CATSPERH, CATSPERQ, CAV1, CCDC14, CCDC142, CCDC18, CCDC181, CCDC186, CCDC25, CCDC73, CCDC88B, CCER2, CCL4, CCL5, CCNA2, CCNB2, CCNE2, CCNL2, CD160, CD1D, CD2, CD244, CD247, CD27, CD300A, CD300LF, CD37, CD3D, CD3E, CD3G, CD40, CD48, CD5, CD52, CD6, CD68, CD7, CD70, CD72, CD80, CD8A, CD8B, CD96, CDC25C, CDC45, CDC50B, CDC6, CDCA2, CDCA3, CDH16, CDH26, CDK3, CDKN2A, CDKN2AIP, CDKN3, CDS1, CDT1, CENATAC, CENPA, CENPE, CENPF, CENPH, CENPI, CENPK, CENPM, CENPT, CENPU, CEP55, CEP95, CES4A, CFAP74, CFAP96, CGAS, CGN, CHEK2, CHFR, CHGB, CHKB, CHL1, CHMP4A, CHP1, CHTF18, CHTF8, CHUK, CIMAP1B, CIROZ, CKAP2L, CKLF, CLASRP, CLCNKB, CLDN16, CLDN19, CLDN8, CLEC12A, CLEC12B, CLEC1B, CLEC2B, CLEC2D, CLEC4A, CLEC7A, CLIC5, CLK1, CLK2, CLK4, CLN5, CLPX, CLTC, CLUL1, CMTM4, CNIH2, CNNM2, CNOT9, CNP, COBLL1, COL23A1, COL4A4, COL4A6, COL5A3, COLGALT1, CORO1A, CORO7, COX10, COXFA4L2, CPAMD8, CPEB3, CRACR2A, CRHBP, CRIPTO, CRISP2, CRLF3, CROT, CRTAM, CRYGS, CSAD, CSF3R, CSNK1E, CST7, CST9, CSTA, CSTF2T, CTAGE9, CTDSPL, CTLA4, CTNNAL1, CTR9, CTRC, CTSW, CWH43, CXCL13, CXCL9, CXCR3, CXCR4, CXCR6, CXorf65, CYB5D2, CYBC1, CYFIP2, CYP17A1, CYP2D7, CYP2R1, CYP51A1, CYTH4, DAG1, DAGLB, DAZAP2, DBT, DCAF1, DCAF11, DCAF7, DCST1, DCST2, DDB1, DDB2, DDHD1, DDX1, DDX11, DDX39A, DDX39B, DDX47, DDX55, DEF6, DEPDC1, DEPTOR, DGKA, DGKD, DGKZ, DHRS11, DLAT, DLD, DLGAP5, DLST, DLX1, DLX5, DMRT2, DMTF1, DNA2, DNAH1, DNAJC11, DNHD1, DNMBP, DOC2A, DOK3, DONSON, DPEP2, DPP6, DPP9, DSTYK, DTHD1, DTL, DTX2, DUSP3, DUSP9, DYNLL2, E2F1, E2F2, E2F7, E2F8, EBI3, ECI2, EDDM3A, EFCAB14, EFCAB3, EFCAB8, EFHD1, EFHD2, EFNA3, EGF, EGLN3, EHBP1L1, EHF, EIF1B, EIF4A1, ELF5, EME1, EME2, ENAM, ENGASE, ENO1, ENO2, ENPP6, EOMES, EPB41L1, EPB41L4B, EPB41L5, EPCAM, EPM2A, ERBB2, ERBB4, ERCC6L, ERICH6B, ERLIN2, ERMN, ERMP1, ERVMER34-1, ESRRB, ESRRG, ETV7, EVI2A, EVL, EXOSC8, EXOSC9, EZH2, F11, FABP6, FABP7, FADS3, FAM111A, FAM167A, FAM168B, FAM169A, FAM171A1, FAM186A, FAM193B, FAM209A, FAM20B, FAM219A, FAM222A, FAM3B, FAM78A, FAM81A, FANCA, FANCI, FANCL, FASLG, FBXL8, FBXO21, FBXO39, FBXO43, FCER1G, FCGR1A, FCGR2C, FCGR3A, FCHO1, FCHSD1, FCRL3, FCRL6, FDFT1, FDX1, FECH, FER1L6, FERMT3, FGD2, FGF1, FGF9, FH, FHOD1, FKBP11, FMNL1, FMO5, FNBP4, FOLR3, FOXC1, FOXI1, FOXM1, FOXO4, FREM1, FRK, FRMD7, FSAF1, FSTL4, FXYD4, GAB3, GABARAPL1, GABRA2, GABRD, GABRE, GAL3ST3, GAL3ST4, GAS2L3, GBP2, GBP5, GCGR, GCNA, GFI1, GFM1, GGT6, GHITM, GINM1, GLRX5, GLYR1, GMFG, GMIP, GMPR, GNAI1, GNB5, GNG7, GNLY, GNRH1, GOLGA7B, GOT2, GP2, GPAT3, GPC2, GPC3, GPC5, GPD1L, GPHN, GPR171, GPR18, GPR19, GPRASP2, GPRASP3, GPS2, GPSM3, GRAMD1A, GRAP2, GRM1, GSAP, GSDMB, GSTM3, GTPBP2, GTSE1, GZMA, GZMB, GZMH, GZMK, HACD3, HADH, HADHB, HAPLN3, HASPIN, HAUS5, HCLS1, HCRTR2, HDAC10, HEATR9, HELT, HEPACAM2, HIBADH, HILPDA, HINT3, HJURP, HK2, HK3, HLA-B, HLA-F, HMGCR, HMX2, HNRNPH2, HOMEZ, HORMAD1, HOXD8, HPX, HRG, HROB, HS6ST1, HS6ST2, HSD11B2, HSD17B12, HSD17B3, HSF4, HSP90AA1, HSPA2, HSPA6, HTATSF1, HTRA4, HYAL1, HYKK, HYPK, ICMT, ICOS, IDO1, IFFO1, IFI16, IFI30, IFI44, IFNG, IFNGR2, IGFBP3, IGFLR1, IGSF3, IGSF6, IKBIP, IKZF3, IL10RA, IL12RB1, IL15RA, IL16, IL18RAP, IL21R, IL27, IL2RB, IL4R, ILDR1, IMMT, INO80E, INPP5D, INPP5J, INTS6L, INTS8, IP6K1, IQGAP3, IRF2BPL, IRF3, IRF6, IRF7, IRF9, IRX1, IRX2, ISG20, ITGAD, ITGAL, ITGAX, ITK, ITPRIPL1, IVD, IYD, JAK3, JAKMIP1, JUP, KAT2A, KCNIP2, KCNJ1, KCNJ10, KCNJ12, KCNJ14, KCNQ1, KCNT1, KCTD1, KCTD13, KCTD19, KCTD8, KDF1, KHDC4, KIF13B, KIF14, KIF18B, KIF1C, KIF20A, KIF21B, KIF3B, KIF4A, KIFC1, KLHL13, KLHL14, KLHL15, KLHL6, KLHL8, KLRC2, KLRC4-KLRK1, KLRD1, KLRG2, KLRK1, KMT5C, KNG1, KNTC1, KPNA7, KRABD3, KRTAP5-10, L2HGDH, LAD1, LAG3, LAIR1, LAMP1, LANCL1, LAPTM5, LARS2, LAT, LAT2, LBHD1, LBX2, LCAT, LCP2, LDHB, LDHD, LENG8, LGALS1, LGALS9, LGI2, LIG1, LILRA6, LILRB1, LILRB2, LILRB3, LILRB4, LIMD2, LIN37, LIN52, LINGO3, LMBR1L, LMBRD1, LMNB1, LMNTD2, LNX1, LOC102723475, LOXL3, LPIN3, LPXN, LRATD2, LRBA, LRP10, LRPPRC, LRRC2, LRRC37B, LRRC39, LRRC52, LRRC71, LSMEM1, LSP1, LST1, LTA, LTB4R, LTB4R2, LUC7L, LY6G5B, LY86, LY9, LYAR, LYPD6B, LYRM2, LZIC, LZTFL1, MAGEE1, MAGEE2, MAGI3, MAL, MAN1C1, MAP3K12, MAP4K1, MAP6, MAPK4, MAPK8IP3, MARVELD2, MATCAP1, MATN1, MBOAT2, MBOAT4, MC1R, MCCC1, MCCD1, MCM10, MCUR1, MDM4, MECOM, MED20, MEF2B, MEFV, MEGF9, MELK, METTL22, MFAP1, MFAP3L, MFN2, MGAT5, MICAL1, MICALL2, MICB, MICU2, MILR1, MIPEP, MITD1, MKI67, MKNK1, MLKL, MMP25, MMUT, MPC1, MPP7, MPPED2, MRAP2, MRNIP, MRPL19, MRPL49, MRPL53, MRPS14, MS4A14, MS4A4E, MS4A6A, MS4A7, MSH4, MSH5, MSL3, MSS51, MTCP1, MTFR2, MTMR10, MTNR1A, MTOR, MTURN, MUC12, MUC15, MUL1, MXD3, MYB, MYBL1, MYBL2, MYEOV, MYH10, MYO1F, MYO1G, MYO6, MYO9B, MYORG, N4BP2L1, NAALADL2, NADSYN1, NAPEPLD, NARS2, NASP, NBPF20, NBPF8, NBR1, NCAPG, NCAPH, NCAPH2, NCF4, NCOA1, NCR1, NDC80, NDRG2, NDST2, NDUFA10, NDUFS1, NDUFS2, NEIL3, NEK2, NELL1, NETO2, NEXMIF, NFKBID, NHLH1, NHLRC4, NHSL3, NIPAL1, NKG7, NKIRAS1, NLRC3, NLRC5, NLRP1, NME8, NNMT, NNT, NOD2, NOL12, NOL3, NOP16, NOS1AP, NPHP3, NPHS2, NPIPA1, NPIPB11, NPIPB3, NPIPB4, NPIPB5, NPTX2, NR0B2, NR3C2, NRBP2, NRK, NUBPL, NUDT4, NUF2, NUP85, NUPR2, NUSAP1, NXPH2, OAT, OCLN, ODAM, OFD1, OGDH, OGDHL, OIP5, OLFM3, OPHN1, OR2A4, ORC6, OSBP, OSCAR, OTOF, OVCH2, OVOL1, OVOL2, OXGR1, P2RX5, P2RX7, P3H1, PABPC1L, PAFAH2, PALS1, PAM16, PANK1, PAPPA, PAPSS1, PAQR5, PAQR6, PAQR7, PARD3B, PARP12, PARP15, PARP6, PARS2, PARVG, PATL2, PBX1, PBX4, PCARE, PCCA, PCCB, PCDHGC5, PCED1B, PCGF1, PCGF3, PCLAF, PCYOX1, PDCD1, PDCD5, PDCD6IP, PDE12, PDE1A, PDE6C, PDHA1, PDHB, PDP2, PDSS2, PEBP1, PEG3, PELI2, PEX19, PEX7, PFKFB4, PFKM, PGGHG, PHB1, PHKA2, PHKB, PHKG1, PHYKPL, PIDD1, PIF1, PIK3C2G, PIK3R5, PIK3R6, PILRB, PIMREG, PINK1, PIP4K2C, PJA1, PKMYT1, PKP4, PLA2G4F, PLAC8L1, PLCB2, PLCL1, PLEKHB2, PLEKHG2, PLEKHG4, PLEKHN1, PLEKHO1, PLK1, PLK2, PLPPR1, PLXDC1, PLXNA3, PMCH, PMFBP1, PML, PNCK, PNP, PNPO, POLE2, POLG2, POLQ, POLR2F, POLR3B, POMGNT2, POU2F2, POU3F4, POU5F1, PPARGC1A, PPEF1, PPFIA4, PPP1R18, PPP1R3F, PPWD1, PRAM1, PRC1, PRDM1, PRDM16, PRDX3, PRELID2, PRELID3A, PRF1, PRG2, PRKAR1A, PRKAR2A, PRMT6, PROX1, PRPF3, PRR15, PRR35, PRRG1, PRRG2, PRRT2, PRSS53, PSKH2, PSMB8, PSMB9, PSORS1C1, PSORS1C2, PSTPIP1, PTGDR, PTGER1, PTH1R, PTPN13, PTPN22, PTPN3, PTPN4, PTPN7, PTPRE, PTPRN, PTTG1, PYHIN1, QTGAL, RAB11FIP4, RAB24, RAB5B, RAB5C, RAB7B, RAC2, RAD51, RAD54L, RAD9A, RALBP1, RALGDS, RALYL, RANBP3L, RAP1GAP, RAPGEFL1, RASAL3, RASL10A, RASL11B, RASSF4, RASSF8, RBBP5, RBBP8NL, RBM33, RBM47, RELT, RFC4, RFX8, RGL4, RGP1, RGS1, RGS10, RGS19, RHBDF2, RHCG, RHEBL1, RHOH, RMND5A, RNASET2, RNF149, RNF150, RNF166, RNF175, RNF43, RNF8, RPA4, RRM2, RTL6, RTP5, RUFY4, RUMY1, RUMY2, RUMY3, RUNDC1, RUNX3, S100PBP, S100Z, SACK1B, SAMD3, SANBR, SAP25, SAP30, SAPCD1, SASH3, SBNO2, SCARB1, SCART1, SCD5, SCLT1, SCN2B, SCNN1A, SCNN1D, SCOC, SDHB, SDHC, SDS, SEC31B, SELPLG, SEMA6D, SEMG2, SEPHS1, SERPINA5, SFRP1, SFSWAP, SFXN2, SGMS1, SGPP1, SH2D1A, SH2D2A, SH2D4A, SH3BP1, SH3BP2, SHC1, SIGLEC1, SIGLEC10, SIGLEC8, SIGLEC9, SIM2, SIRPB2, SIRPG, SIRT7, SIT1, SKA1, SKA3, SLA2, SLAMF6, SLAMF7, SLAMF8, SLC11A1, SLC12A1, SLC12A3, SLC12A5, SLC13A2, SLC15A4, SLC16A3, SLC17A9, SLC20A2, SLC25A25, SLC25A30, SLC25A4, SLC2A12, SLC30A9, SLC39A9, SLC41A3, SLC48A1, SLC4A1, SLC60A1, SLC7A13, SLC7A8, SLC9A2, SLC9A4, SLC9A5, SLFN12L, SLFN13, SLFN14, SLFNL1, SMARCA1, SMARCA2, SMARCC1, SMIM10L2B, SMIM43, SMTNL1, SNRPA1, SNRPN, SNX12, SNX19, SNX20, SORD, SORT1, SOST, SOSTDC1, SP140, SP140L, SPACDR, SPAG4, SPATA21, SPC24, SPC25, SPDYA, SPDYE5, SPI1, SPTLC2, SREBF2, SRL, ST6GAL1, STAC3, STAM, STAMBPL1, STARD7, STAT2, STAT4, STC2, STRA8, STX16, STX4, SUCLA2, SUCLG1, SUCLG2, SUSD1, SYNJ2BP, SYT7, TACC3, TACR3, TACSTD2, TAF1D, TAFA4, TAP1, TAPBP, TAS2R20, TAS2R5, TBC1D10C, TBC1D13, TBC1D4, TBC1D5, TBC1D9, TBX19, TBX21, TCAIM, TCEAL2, TCEAL6, TCERG1, TCF21, TCIRG1, TENT4A, TEPSIN, TESPA1, TET3, TFAP2B, TFCP2L1, TGFBR3, THBS3, THEMIS2, THOC1, THRB, THSD7A, TIA1, TICRR, TIGIT, TIMM10B, TIPE2, TLCD3B, TM9SF2, TMC8, TMCO6, TMEM164, TMEM184C, TMEM192, TMEM207, TMEM213, TMEM238L, TMEM245, TMEM44, TMEM45B, TMEM52B, TMEM61, TMEM74B, TMEM91, TMIGD2, TMIGD3, TMPRSS2, TMPRSS5, TMPRSS9, TMSB10, TNFAIP2, TNFAIP6, TNFRSF10B, TNFRSF14, TNFRSF18, TNFRSF25, TNFRSF4, TNFRSF9, TNFSF13B, TNFSF14, TNFSF9, TNIP3, TNK2, TNNC1, TNNI1, TNNI2, TOM1L1, TOM1L2, TOP2A, TOP2B, TP73, TPPP2, TPRG1L, TPX2, TRAF3IP3, TRAF5, TRAK2, TRAT1, TREM2, TREML1, TRIM2, TRIM46, TRIM52, TRIM59, TRIM68, TRIP13, TRMT1, TROAP, TRPM2, TRPV2, TRPV6, TSPAN32, TSPAN33, TSPAN6, TSPYL1, TSPYL2, TSPYL4, TTC13, TTC16, TTC19, TTC24, TTLL3, TUBB2B, TVP23A, TYK2, TYMP, TYROBP, TYRP1, U2AF1L4, UBAP1L, UBASH3A, UBE2C, UBXN11, UCN, UCP3, UHRF1, UMOD, UNC13D, UNCX, UQCRC1, UQCRFS1, USP19, USP46, USP53, UTP6, UXS1, VAMP1, VAPB, VAV1, VEGFA, VGLL1, VIM, VMP1, VPS13D, VSIG1, VTCN1, VTI1A, VWA8, WAS, WASF3, WDR48, WDR62, WDR90, WDR97, WDTC1, WLS, WNK1, WNK4, WNT10B, WNT9B, XAF1, XCL2, XPO7, XRCC2, XRCC3, YBX3, YJU2B, YPEL4, ZAP70, ZBP1, ZBTB32, ZBTB4, ZDHHC2, ZDHHC3, ZER1, ZFYVE9, ZGLP1, ZGRF1, ZHX3, ZMYND11, ZMYND15, ZNF121, ZNF224, ZNF26, ZNF276, ZNF337, ZNF354B, ZNF425, ZNF488, ZNF503, ZNF600, ZNF683, ZNF692, ZNF7, ZNF80, ZNF805, ZNF83, ZNF841, ZRSR2
Column: 41419_2021_3489_MOESM7_ESM.xlsx-coexpression_mRNA-CirclncRNAnet-The_mRNAs_co-expressed_with_CDKN2B-AS1_in_TCGA-KIRC_dataset_from_CirclncRNAnet_access_date_2018_04_19
Caption: The original data from databases

Genes (250): ADAM8, ADAMTS10, ADCY10, AGAP4, AGAP6, AGBL2, AGER, AMH, ANKDD1A, ANKLE1, ANKRD10, ANKRD13D, ANKRD23, ANKRD36, ANKZF1, AP1G2, APBB3, ARHGAP33, ARHGAP9, ARHGEF1, ARRDC5, ATAD3B, ATAD5, ATG16L2, ATP2A1, BRD9, BTD, C1QTNF6, C21orf58, C5orf58, CCDC14, CCDC142, CCDC18, CCDC88B, CCNL2, CDK3, CENATAC, CENPE, CENPK, CENPT, CHEK2, CHFR, CHTF18, CLEC12B, CLEC2D, CLK1, CLK2, CNIH2, CRYGS, CSAD, CTLA4, CYP2R1, DCST2, DDB1, DDX11, DDX55, DGKA, DMTF1, DNA2, DNAH1, DNHD1, DONSON, DYNLL2, EME1, EME2, ENGASE, ERLIN2, ERMN, ERMP1, EVL, EZH2, FADS3, FAM111A, FAM186A, FAM193B, FANCA, FANCL, FBXO43, FCHSD1, FNBP4, FSAF1, GABRE, GCNA, GNRH1, GPC2, GPD1L, GSDMB, GTPBP2, HADH, HAPLN3, HAUS5, HJURP, HPX, HSD17B3, HSPA6, IFFO1, IFI44, IL15RA, IRF3, IRF6, IRF7, ISG20, JAK3, KAT2A, KCNIP2, KCTD13, KHDC4, KIF18B, KNTC1, LAT, LCAT, LENG8, LIG1, LIMD2, LMBR1L, LRBA, LTB4R, LTB4R2, LUC7L, LY6G5B, MAP3K12, MAPK8IP3, MATCAP1, MC1R, MDM4, MICAL1, MICALL2, MITD1, MKNK1, MS4A14, MSH4, MSH5, MSL3, MTCP1, MXD3, MYBL1, MYO9B, NASP, NFKBID, NHLH1, NLRC5, NLRP1, NOL12, NPHP3, NRBP2, NUF2, NUP85, OFD1, OGDH, PABPC1L, PAQR6, PARP15, PARP6, PARVG, PATL2, PBX4, PCCA, PEX19, PIF1, PILRB, PINK1, PLAC8L1, PLCB2, PLEKHG4, POLQ, PPFIA4, PRPF3, PRRT2, PRSS53, PTGDR, RAD54L, RAD9A, RBM33, RFC4, RHEBL1, RNF166, RPA4, RRM2, RUFY4, RUMY1, RUMY2, S100PBP, SANBR, SBNO2, SCLT1, SCNN1D, SEC31B, SLC17A9, SLC25A4, SLC9A5, SLFN14, SLFNL1, SMTNL1, SP140L, SPACDR, SPDYA, SPDYE5, STAT2, STX16, TACC3, TAS2R20, TBX19, TCERG1, TCIRG1, TENT4A, TET3, THBS3, THOC1, TIA1, TMC8, TMEM184C, TNFAIP2, TNFRSF18, TNFRSF25, TNFSF14, TNK2, TRAF5, TRIM46, TROAP, TSPAN32, TSPYL1, TSPYL2, TTC13, TTLL3, TYK2, U2AF1L4, UBXN11, UCN, UCP3, UNC13D, UTP6, VAMP1, WDR62, WDR90, WNT10B, XAF1, XRCC3, YJU2B, ZAP70, ZGLP1, ZNF26, ZNF276, ZNF337, ZNF354B, ZNF600, ZNF692, ZNF7, ZNF80, ZNF83, ZNF841
Column: 41419_2021_3489_MOESM7_ESM.xlsx-270_coexpressed_mRNAs-270_mRNAs_which_were_co-expressed_with_CDKN2B-AS1_and_related_to_survival
Caption: The original data from databases

Genes (53): AGBL2, ARHGEF39, ASAH1, BAG1, BST2, C3, CAB39L, CAVIN2, CCDC88C, CCNE1, CDK11A, CEP55, CRB3, DLGAP5, EMCN, EXOC3L4, GALNT15, HDAC10, HSD3B7, HSF4, HYAL1, IRF1, JPT1, KIF11, KIF14, LRRC66, MGST1, MICAL1, MICALL2, MIIP, MSC, MTURN, MYO1G, NEDD4L, NICOL1, NNT, NUF2, NUSAP1, P3H1, PACRG, PRRG2, SCIN, SGO1, SHCBP1, SLC16A11, SPHK1, STAMBPL1, STIL, SUSD1, TBX21, THSD7A, TMEM266, TOP2A
Column: 41419_2021_3489_MOESM7_ESM.xlsx-The_target_genes_of_CDKN2BAS1-Unnamed_2
Caption: The original data from databases

Genes (54): AGBL2, ARHGEF39, ASAH1, BAG1, BST2, C3, CAB39L, CAVIN2, CCDC88C, CCNE1, CDK11A, CEP55, CRB3, DLGAP5, EMCN, EXOC3L4, GALNT15, HDAC10, HSD3B7, HSF4, HYAL1, IRF1, JPT1, KIF11, KIF14, LRRC66, MGST1, MICAL1, MICALL2, MIIP, MSC, MTURN, MYO1G, NEDD4L, NICOL1, NNT, NUF2, NUSAP1, P3H1, PACRG, PRRG2, SCIN, SEPTIN4, SGO1, SHCBP1, SLC16A11, SPHK1, STAMBPL1, STIL, SUSD1, TBX21, THSD7A, TMEM266, TOP2A
Column: 41419_2021_3489_MOESM7_ESM.xlsx-The_target_genes_of_CDKN2BAS1-Unnamed_3
Caption: The original data from databases

Paper: PMC7895987
